Gene lists read by software from the paper's tables and supplementary files (Rummagene). Names were converted to human gene symbols, whatever the organism studied; row order is not kept.

Genes (19): DYSF, LAMA2, POMGNT1, SGCA, COL6A2, FKTN, COL6A3, FHL1, LARGE1, LMNA, EMD, CAPN3, TRIM32, POMT2, COL6A1, TCAP, FKRP, DAG1, DMD
Column: Table1.DOCX-0-Table_1_Association_of_Genes_with_Muscular_Dystrophies_reported_in_human_Phenotype_Ontology_HPO
Caption: Click here for additional data file

Paper: PMC8679082
